Paper: PMC11931126 (part 1 of 2)
Gene lists read by software from the paper's tables and supplementary files (Rummagene). Names were converted to human gene symbols, whatever the organism studied; row order is not kept.

Column: fmed-12-1513233.nxml-Table_1-Description
Genes (39): CCR7 CCR8 CD1C CD2 CD3E CD68 CD79A CTLA4 GZMB HAVCR2 HLA-DQB1 HLA-DRA IFNG IL10 IL13 IL17A IL21 IRF5 ITGAM ITGAX KIR2DL3 KIR2DL4 KIR2DS4 KIR3DL1 KIR3DL2 KIR3DL3 LAG3 MS4A4A NRP1 PTGS2 STAT1 STAT4 STAT5A STAT5B STAT6 STIM1 TGFB1 TNF VSIG4

Column: Table_2.XLSX-gene_list-AAAS
Genes (11): AAAS AATF ABCB1 ABL1 ACTB ACTR2 AGO4 AICDA ATM CCNB2 CDC20

Column: Table_2.XLSX-gene_list-AATF
Genes (12): AATF ABL1 ABRAXAS1 ACTL6A ACTR3 ADAM17 ANKLE1 ANKRD31 ATAD5 CASP2 CDC25A CHFR

Column: Table_2.XLSX-gene_list-ABCB1
Genes (14): ABCB1 ABRAXAS1 ACTB ACTL6B ACVR1 ADAMTS1 AGO4 AKAP8 ANKRD31 ATM ATRX CDC25B CDKN1A MAPK15

Column: Table_2.XLSX-gene_list-ABL1
Genes (14): ABL1 ACTB ACTL6A ACVR1 ADCYAP1 AIF1 AKAP8L ANAPC1 ATM ATRX BCL6 CDC25C CDKN1B MOS

Column: Table_2.XLSX-gene_list-ABRAXAS1
Genes (14): ABRAXAS1 ACTL6A ACTL6B ACVR1B AKT1 ALOX15B ANAPC10 APP AURKA BAG6 BLM CHEK2 NDC80 TTK

Column: Table_2.XLSX-gene_list-ABRAXAS2
Genes (12): ABRAXAS2 ACTL6B ACVR1 ADAM17 ANAPC11 ANAPC15 ARPP19 BAG6 BRCA2 BRIP1 CRADD PKMYT1

Column: Table_2.XLSX-gene_list-ACTB
Genes (13): ACTB ACTR5 ACVR1B ADAMTS1 ANAPC13 ANAPC5 ANGEL2 ATAD5 BCL2L11 C14orf39 CDC45 GML USP17L2

Column: Table_2.XLSX-gene_list-ACTL6A
Genes (12): ACTL6A ACTR8 ADAM17 AIF1 ANAPC15 ANAPC7 APBB1 ATF5 BRCA2 C1orf146 CDC7 GTSE1

Column: Table_2.XLSX-gene_list-ACTL6B
Genes (12): ACTL6B ACVR1 ADAMTS1 AKT1 ANAPC16 ANKRD17 APBB2 ATM BRDT CCNB1IP1 CDT1 MDM2

Column: Table_2.XLSX-gene_list-ACTR2
Genes (12): ACVR1 ADAM17 AIF1 AMBRA1 ANAPC2 ANKRD31 APC AURKA BRIP1 CCNE1 DACH1 MUC1

Column: Table_2.XLSX-gene_list-ACTR3
Genes (12): ACVR1B ADAMTS1 AKAP8 ANAPC4 ANKRD17 ANXA1 ATF2 AURKB BRME1 CCNE2 DBF4 PIDD1

Column: Table_2.XLSX-gene_list-ACTR5
Genes (12): ADAM17 ADARB1 AKAP8L ANAPC5 ANXA1 APP ATF5 AVEN BTBD18 DBF4B DMC1 PLK2

Column: Table_2.XLSX-gene_list-ACTR8
Genes (12): ADAMTS1 ADCYAP1 AKT1 ANAPC7 APBB1 ASCL1 ATM BABAM1 DNA2 EHMT2 PLK3 TOP6BL

Column: Table_2.XLSX-gene_list-ACVR1
Genes (11): AFAP1L2 AMBRA1 ANKLE1 APC ASNS ATR BABAM2 C14orf39 DONSON FANCD2 PML

Column: Table_2.XLSX-gene_list-ACVR1B
Genes (12): AHCTF1 AIF1 ANAPC1 ANKRD31 APPL1 ATAD5 ATRIP BACH1 C1orf146 E2F7 HORMAD1 PRAP1

Column: Table_2.XLSX-gene_list-ADAM17
Genes (11): AICDA AKAP8 ANAPC11 APPL2 ASPM ATRX BARD1 C9orf78 E2F8 IHO1 RPL26

Column: Table_2.XLSX-gene_list-ADAMTS1
Genes (12): AIF1 AKAP8L ANAPC15 ARID1A ASZ1 AURKA AURKAIP1 BLM CCNA1 FBXO5 KASH5 TP53

Column: Table_2.XLSX-gene_list-ADARB1
Genes (10): AKT1 ANAPC2 ARID1B ATM AURKB BRCA1 CCNB1IP1 FEN1 MAEL TRIAP1

Column: Table_2.XLSX-gene_list-ADCYAP1
Genes (11): AKT2 AMBRA1 ANAPC4 ARID2 ATRX AURKC AVEN BRCC3 CCNB2 GINS1 MAJIN

Column: Table_2.XLSX-gene_list-AFAP1L2
Genes (11): ALMS1 ANAPC1 ANAPC5 ATM AURKA BABAM1 BCL2L11 BRD4 CCNE1 GINS3 MEI4

Column: Table_2.XLSX-gene_list-AGO4
Genes (11): ALOX15B ANAPC10 ANAPC7 ATP2B4 AURKC BABAM2 BECN1 BRSK1 CCNE2 GMNN MEIOB

Column: Table_2.XLSX-gene_list-AHCTF1
Genes (11): AMBRA1 ANAPC11 ANKRD17 BACH1 BAG6 BARD1 BIRC5 BRSK2 CDC20 INO80 MEIOC

Column: Table_2.XLSX-gene_list-AHR
Genes (11): ANAPC1 ANAPC13 ANLN BAZ1B BCAT1 BCL2L11 BRCA2 CALM1 CDC25A LIG1 MLH1

Column: Table_2.XLSX-gene_list-AICDA
Genes (10): ANAPC10 ANAPC15 ANXA1 BCL2 BOLL BRD4 CALM2 CDC25B MCM2 MLH3

Column: Table_2.XLSX-gene_list-AIF1
Genes (11): ANAPC11 ANAPC16 APBB1 BCL6 BCL7A BRCA2 BTC CALM3 CDC25C MCM3 MND1

Column: Table_2.XLSX-gene_list-AJUBA
Genes (11): ANAPC13 ANAPC2 APBB2 BCL7B BIRC5 BRDT BUB1 CCDC57 CENPC MCM4 MRE11

Column: Table_2.XLSX-gene_list-AKAP8
Genes (11): ANAPC15 ANAPC4 APC BCL7C BLM BRIP1 C6orf89 CCNA2 CENPS MCM6 MSH4

Column: Table_2.XLSX-gene_list-AKAP8L
Genes (11): ANAPC16 ANAPC5 APP BID BMP2 BRME1 CALR CCNB1 CENPX MSH5 NUGGC

Column: Table_2.XLSX-gene_list-AKT1
Genes (11): ANAPC2 ANAPC7 APPL1 BMP4 BRD4 BTBD18 CCDC57 CCNB2 CKS2 NCAPD2 PCNA

Column: Table_2.XLSX-gene_list-AKT2
Genes (11): ANAPC4 ANGEL2 APPL2 BMP7 BRD7 BUB3 CCNB1 CCND1 CNTD1 NCAPD3 POLA1

Column: Table_2.XLSX-gene_list-ALKBH4
Genes (11): ANAPC5 ANK3 ARID1A BRCA1 BTN2A2 CCND1 CCNG1 DDX4 NCAPH RAD51 TOP6BL

Column: Table_2.XLSX-gene_list-ALMS1
Genes (11): ANAPC7 ANKFN1 ARID1B BRCA2 C14orf39 CACNB4 CCND2 CCNQ DMC1 NCAPH2 RECQL5

Column: Table_2.XLSX-gene_list-ALOX15B
Genes (11): ANGEL2 ANKLE2 ARID2 BRCC3 C1orf146 CACUL1 CCND3 CCNY DMRT1 NDC1 RPA4

Column: Table_2.XLSX-gene_list-AMBRA1
Genes (11): ANKK1 ANKRD17 ARPP19 BRD7 C9orf78 CAMK2A CCNY CDC14B DMRTC2 P3H4 RTEL1

Column: Table_2.XLSX-gene_list-ANAPC1
Genes (11): ANKRD17 ANKRD53 ATAD5 BRINP1 CALR CASP2 CCPG1 CDC25A DNMT3L PRDM9 RTF2

Column: Table_2.XLSX-gene_list-ANAPC10
Genes (11): ANKRD31 ANLN ATF2 BRINP2 CATSPERZ CCL2 CD28 CDC25B EHMT2 PSMC3IP TERF1

Column: Table_2.XLSX-gene_list-ANAPC11
Genes (11): ANKRD53 ANXA1 ATF5 BRINP3 CCNA1 CCNA2 CDC14A CDC25C EME1 RAD50 TERF2

Column: Table_2.XLSX-gene_list-ANAPC13
Genes (11): ANLN APC ATM BRIP1 CCNB1IP1 CCND1 CDC14B CDC6 EME2 RAD51 TIPIN

Column: Table_2.XLSX-gene_list-ANAPC15
Genes (11): ANXA1 APP ATP2B4 BRSK1 CCNB2 CCND2 CDC14C CDC7 ERCC4 REC8 TK1

Column: Table_2.XLSX-gene_list-ANAPC16
Genes (11): APBB1 APPL1 ATR BTG1 CCNB3 CCND3 CDC16 CDK1 ESPL1 RNF212 UPF1

Column: Table_2.XLSX-gene_list-ANAPC2
Genes (10): APBB2 APPL2 ATRIP BTG2 CCNE1 CDC20 CDK14 FANCD2 RNF212B WIZ

Column: Table_2.XLSX-gene_list-ANAPC4
Genes (10): APC ARF1 AURKA BTG3 CCNE2 CDC23 CDK2 FANCM SHOC1 WRN

Column: Table_2.XLSX-gene_list-ANAPC5
Genes (11): APP ARHGEF10 AURKB BTG4 CCNH CDC16 CDC25A CDK3 FBXO5 SIRT7 ZMPSTE24

Column: Table_2.XLSX-gene_list-ANAPC7
Genes (11): APPL1 ARID1A AVEN BTN2A2 CDC20 CDC25A CDC25B CDK4 FMN2 SMC2 ZNF830

Column: Table_2.XLSX-gene_list-ANGEL2
Genes (11): APPL2 ARID1B BABAM1 BUB1 CDC23 CDC25C CDC34 CDK5RAP3 FOXJ2 SMC4 ZPR1

Column: Table_2.XLSX-gene_list-ANK3
Genes (10): ARID1A ARID2 BABAM2 BUB1B CDC25A CDC42 CDC6 CDK6 FOXJ3 SPATA22

Column: Table_2.XLSX-gene_list-ANKFN1
Genes (10): ARID1B ARL3 BACH1 BUB3 CDC25B CDC6 CDC7 CDKN1A HFM1 SPDYA

Column: Table_2.XLSX-gene_list-ANKK1
Genes (10): ARID2 ARPP19 BARD1 CACNB4 CDC25C CDC7 CDC73 CENPF HORMAD1 SPO11

Column: Table_2.XLSX-gene_list-ANKLE1
Genes (9): ASAH2 BCAT1 CAMSAP3 CDC26 CDC73 CDK1 CHEK1 HSF2BP STAG3

Column: Table_2.XLSX-gene_list-ANKLE2
Genes (9): ASCL1 BCL2 CASP2 CDC27 CDCA5 CDK10 CHEK2 HSPA2 SUN1

Column: Table_2.XLSX-gene_list-ANKRD17
Genes (9): ASNS BCL7A CASP3 CDCA8 CDK14 CDK2 CHFR IHO1 SYCE1

Column: Table_2.XLSX-gene_list-ANKRD31
Genes (10): ASPM ATAD5 BCL7B CCAR2 CDK1 CDK15 CENPC CHMP4C ING2 SYCE1L

Column: Table_2.XLSX-gene_list-ANKRD53
Genes (10): ATAD5 ATF2 BCL7C CCL2 CDK10 CDK16 CENPS CLSPN KASH5 SYCE2

Column: Table_2.XLSX-gene_list-ANLN
Genes (10): ATF2 ATM BID CCNB1 CDK17 CDK4 CENPX CTC1 KLHDC3 SYCE3

Column: Table_2.XLSX-gene_list-ANXA1
Genes (10): ATF5 AURKA BIRC5 CCND1 CDK18 CHFR CPAP DBF4B M1AP SYCP1

Column: Table_2.XLSX-gene_list-ANXA11
Genes (10): ATM AURKAIP1 BLM CCNF CDK2 CENPV CKS2 DNM2 MAEL SYCP2

Column: Table_2.XLSX-gene_list-APBB1
Genes (10): ATP2B4 AURKB BRCA1 CCNG1 CDK2AP2 CEP120 CNTD1 DONSON MAJIN TERB1

Column: Table_2.XLSX-gene_list-APBB2
Genes (10): ATR AURKC BRCA2 CCP110 CDK3 CEP295 CYP26B1 DTL MAPK15 TERB2

Column: Table_2.XLSX-gene_list-APC
Genes (10): ATRIP AVEN BRCC3 CDC14B CDK4 CHEK1 DCAF13 DYRK3 MEI1 TERF1

Column: Table_2.XLSX-gene_list-APEX2
Genes (10): ATRX AZI2 BRD4 CDC20 CDK5 CHMP3 DDB1 ENSA MEI4 TEX11

Column: Table_2.XLSX-gene_list-APP
Genes (10): AURKA BABAM1 BRD7 CDC45 CDK6 CIT DDX4 ESRRB MEIKIN TEX12

Column: Table_2.XLSX-gene_list-APPL1
Genes (10): AURKAIP1 BABAM2 BRIP1 CDC5L CDK7 CITED2 DMC1 FBXL15 MEIOB TEX15

Column: Table_2.XLSX-gene_list-APPL2
Genes (10): AURKB BACH1 BRSK1 CDC6 CDKN1A CPSF3 DMRT1 FBXL7 MEIOC TRIP13

Column: Table_2.XLSX-gene_list-ARF1
Genes (10): AURKC BANF1 BRSK2 CDC73 CDKN1B CRNN DMRTC2 FBXO5 MLH1 UBE2B

Column: Table_2.XLSX-gene_list-ARF6
Genes (10): AVEN BAP1 BTN2A2 CDCA8 CDKN2A CSPP1 DNMT3L FHL1 MLH3 ZCWPW1

Column: Table_2.XLSX-gene_list-ARHGEF10
Genes (9): AXIN2 BARD1 BUB1 CDK1 CDKN2B CUL3 DUSP1 FOXM1 MND1

Column: Table_2.XLSX-gene_list-ARHGEF2
Genes (8): BABAM1 BAZ1B BUB1B CDK2 CDKN2C CUL4A FOXN3 MOV10L1

Column: Table_2.XLSX-gene_list-ARID1A
Genes (9): BABAM2 BBS4 BUB3 CDK2AP2 CDKN2D CUL4B EDN1 FOXO4 MRE11

Column: Table_2.XLSX-gene_list-ARID1B
Genes (9): BAK1 BCAT1 CACNB4 CDK5 CDKN3 CXCR5 EDNRA FZR1 MSH4

Column: Table_2.XLSX-gene_list-ARID2
Genes (9): BAP1 BCCIP CACUL1 CDK5RAP1 CPAP CYP1A1 EHMT2 GPR132 MSH5

Column: Table_2.XLSX-gene_list-ARL2
Genes (9): BARD1 BCL2 CALM1 CDK5RAP2 CHEK2 DBF4 EME1 HSPA2 MSH6

Column: Table_2.XLSX-gene_list-ARL3
Genes (9): BAX BCL6 CALM2 CDK5RAP3 CPSF3 DBF4B EME2 HUS1 MUS81

Column: Table_2.XLSX-gene_list-ARL8A
Genes (9): BAZ1B BCL7A CALM3 CDK6 CRADD DDR2 ERCC4 HUS1B MYBL1

Column: Table_2.XLSX-gene_list-ARL8B
Genes (9): BBS4 BCL7B CAMK2A CDKN1A CRLF3 DDRGK1 EREG IER3 NDC1

Column: Table_2.XLSX-gene_list-ARPP19
Genes (9): BCCIP BCL7C CAMSAP3 CDKN1B CRNN DDX11 ESPL1 ING4 NDC80

Column: Table_2.XLSX-gene_list-ASAH2
Genes (9): BCL2 BECN1 CASP2 CDKN1C CTDSP1 DDX39B EXD1 INIP P3H4

Column: Table_2.XLSX-gene_list-ASCL1
Genes (9): BCL2L1 BID CCAR2 CDKN2A CTDSP2 DDX3X EXO1 INTS3 PIWIL2

Column: Table_2.XLSX-gene_list-ASNS
Genes (9): BCL2L11 BIRC5 CCDC57 CDKN2B CTDSPL DLGAP5 FAM9A KCNH5 PKMYT1

Column: Table_2.XLSX-gene_list-ASPM
Genes (9): BCL6 BLM CCL2 CDKN2D CUL1 DMRT1 FAM9B KDM8 PLK1

Column: Table_2.XLSX-gene_list-ASZ1
Genes (9): BCL7A BMP4 CCNA1 CDT1 CUL2 DRD2 FAM9C KHDRBS1 PRDM7

Column: Table_2.XLSX-gene_list-ATAD5
Genes (9): BCL7B BMP7 CCNA2 CEBPA CUL3 DRD3 FANCA KIF14 PRDM9

Column: Table_2.XLSX-gene_list-ATF2
Genes (9): BCL7C BOD1 CCNB1 CENATAC CUL4A DTL FANCD2 LATS1 PSMA8

Column: Table_2.XLSX-gene_list-ATF5
Genes (9): BCR BORA CCNB2 CENPF CUL4B DUSP3 FANCM LCMT1 PSMC3IP

Column: Table_2.XLSX-gene_list-ATM
Genes (9): BECN1 BRCA1 CCNB3 CEP63 CUL5 DYNC1H1 FBXO43 MACROH2A1 PSMD13

Column: Table_2.XLSX-gene_list-ATP2B4
Genes (9): BEX2 BRCA2 CCND1 CHEK1 CYP1A1 DYNC1LI1 FBXO5 MASTL PTTG1

Column: Table_2.XLSX-gene_list-ATR
Genes (9): BID BRCC3 CCND2 CHEK2 DACT1 DYNLT3 FIGNL1 MBTPS1 PTTG2

Column: Table_2.XLSX-gene_list-ATRIP
Genes (8): BIN1 BRD4 CCND3 CHFR DBF4 DYRK3 FKBP6 MBTPS2

Column: Table_2.XLSX-gene_list-ATRX
Genes (9): BIRC2 BRD7 CCNE1 CHMP2A DCUN1D3 E2F7 FMN2 MECP2 RAD21

Column: Table_2.XLSX-gene_list-AUNIP
Genes (9): BIRC3 BRINP1 CCNE2 CHMP4C DDR2 E2F8 FOXJ2 MELK RAD50

Column: Table_2.XLSX-gene_list-AURKA
Genes (9): BIRC5 BRINP2 CCNF CLOCK DDRGK1 ECT2 FOXJ3 MIIP RAD51

Column: Table_2.XLSX-gene_list-AURKAIP1
Genes (8): BIRC6 BRINP3 CCNG1 CLSPN DDX3X EDN1 FZR1 RAD51AP1

Column: Table_2.XLSX-gene_list-AURKB
Genes (8): BIRC7 BROX CCNG2 CRADD DLG1 EDN3 GOLGA2 RAD51B

Column: Table_2.XLSX-gene_list-AURKC
Genes (8): BRSK1 CCNH CRLF3 DPF1 EGF GPR3 MRE11 RAD51C

Column: Table_2.XLSX-gene_list-AVEN
Genes (9): BLM BRSK2 CCNI CRY1 DPF2 EGFR H1-8 MRNIP RAD51D

Column: Table_2.XLSX-gene_list-AVPI1
Genes (9): BMAL1 BTC CCNI2 CTDSP1 DPF3 EIF4E H2AX MTA3 RAD54B

Column: Table_2.XLSX-gene_list-AXIN2
Genes (9): BMP2 BTG1 CCNJ CTDSP2 E2F1 EIF4EBP1 HFM1 NABP1 RAD54L

Column: Table_2.XLSX-gene_list-AZI2
Genes (9): BMP4 BTG2 CCNJL CTDSPL E2F2 EIF4G1 HORMAD1 NABP2 REC8

Column: Table_2.XLSX-gene_list-BABAM1
Genes (9): BMP7 BTG3 CCNO CTNNB1 E2F3 EPGN HORMAD2 NAE1 RMI1

Column: Table_2.XLSX-gene_list-BABAM2
Genes (9): BOP1 BTG4 CCNP CUL4A E2F4 EREG HSF2BP NBN RNF212

Column: Table_2.XLSX-gene_list-BACH1
Genes (9): BORA BTN2A2 CCNQ DAB2IP E2F6 ESPL1 HSPA2 NDC80 RNF212B

Column: Table_2.XLSX-gene_list-BAG6
Genes (9): BRCA1 BUB1 CCNY DACT1 E2F7 EZH2 HUS1 NEK10 RPL10L

Column: Table_2.XLSX-gene_list-BAK1
Genes (9): BRCA2 BUB1B CDC14A DCUN1D3 ECD HUS1B NES SACK1D SHOC1

Column: Table_2.XLSX-gene_list-BANF1
Genes (9): BRCC3 BUB3 CDC14B DDX39B EGFR FBXO5 IHO1 NOP53 SIRT7

Column: Table_2.XLSX-gene_list-BANP
Genes (9): BRD4 CDC14C DLG1 EIF4E FEN1 FIRRM INCENP NPM1 SLC25A31

Column: Table_2.XLSX-gene_list-BAP1
Genes (9): BRD7 CACNB4 CDC16 DMRT1 EIF4EBP1 FGF10 ING2 ORC1 SLX4

Column: Table_2.XLSX-gene_list-BARD1
Genes (9): BRD8 CACUL1 CDC20 DNA2 EIF4G1 FGF8 INSR PABIR1 SPATA22

Column: Table_2.XLSX-gene_list-BAX
Genes (9): BRINP1 CALM1 CDC23 DONSON ESRRB FGFR2 KASH5 PAXIP1 SPDYA

Column: Table_2.XLSX-gene_list-BAZ1B
Genes (9): BRINP2 CALM2 CDC25A DOT1L EZH2 FOSL1 KCTD19 PBX1 SPO11

Column: Table_2.XLSX-gene_list-BBS4
Genes (9): BRINP3 CALM3 CDC25B DTL FAM107A FOXA1 KIF18A PHOX2B STAG3

Column: Table_2.XLSX-gene_list-BCAT1
Genes (9): BRIP1 CAMK2A CDC25C DTX3L FOXG1 KLHDC3 PINX1 SACK1D SUN1

Column: Table_2.XLSX-gene_list-BCCIP
Genes (9): BRSK1 CASP2 CDC27 DUSP1 FBXO31 GEN1 LFNG PKIA SYCE1

Column: Table_2.XLSX-gene_list-BCL2
Genes (9): BTC CAV2 CDC34 DUX4 FBXO7 GIPC1 LIF PKMYT1 SYCE1L

Column: Table_2.XLSX-gene_list-BCL2L1
Genes (9): BTG1 CCDC57 CDC45 DYNC1LI1 FBXW7 GLI1 M1AP PLCB1 SYCE2

Column: Table_2.XLSX-gene_list-BCL2L11
Genes (9): BTG2 CCDC61 CDC5L E2F1 FGF10 GPSM2 MAEL PLK1 SYCE3

Column: Table_2.XLSX-gene_list-BCL6
Genes (9): BTG3 CCDC8 CDC6 E2F7 FHL1 HCFC1 MAJIN PLK3 SYCP1

Column: Table_2.XLSX-gene_list-BCL7A
Genes (9): BTG4 CCL2 CDC7 E2F8 GFI1 HES1 MAPK15 PPM1D SYCP2

Column: Table_2.XLSX-gene_list-BCL7B
Genes (9): BTN2A2 CCNA1 CDC73 EIF2AK4 GFI1B HNRNPU MARF1 PPME1 SYCP3

Column: Table_2.XLSX-gene_list-BCL7C
Genes (9): BTRC CCNA2 CDCA5 EME1 GIGYF2 HOXA13 MASTL RAB11A TDRD9

Column: Table_2.XLSX-gene_list-BCR
Genes (9): BUB1 CCNB1 CDCA8 EME2 GJC2 HSF1 MCMDC2 RAD17 TERB1

Column: Table_2.XLSX-gene_list-BECN1
Genes (9): BUB1B CCNB2 CDK1 ERCC6 GLI1 HSPA2 MEI1 RAD21 TERB2

Column: Table_2.XLSX-gene_list-BEX2
Genes (9): BUB3 CCNB3 CDK10 ESPL1 GML HYAL1 MEI4 RAD50 TERF1

Column: Table_2.XLSX-gene_list-BEX4
Genes (9): C10orf90 CCND1 CDK14 ETAA1 GPNMB IGF1 MEIKIN RAD51B TEX11

Column: Table_2.XLSX-gene_list-BID
Genes (9): C6orf89 CCND2 CDK15 EZH2 GPR132 IGF1R MEIOB RAD51C TEX12

Column: Table_2.XLSX-gene_list-BIN1
Genes (9): C9orf78 CCND3 CDK16 FAM107A GPR15LG IGF2 MEIOC RBBP8 TEX15

Column: Table_2.XLSX-gene_list-BIN3
Genes (9): CABLES1 CCNE1 CDK17 FANCD2 GSPT1 IL10 MEIOSIN RCC2 TEX19

Column: Table_2.XLSX-gene_list-BIRC2
Genes (9): CABLES2 CCNE2 CDK18 FBXO31 GTSE1 IL1A METTL3 RFPL1 TOP2A

Column: Table_2.XLSX-gene_list-BIRC3
Genes (9): CACNB4 CCNF CDK2 FBXO4 HINFP IL1B MLH1 RINT1 TOP2B

Column: Table_2.XLSX-gene_list-BIRC5
Genes (9): CALM1 CCNG1 CDK2AP2 FBXO43 HYAL1 INCENP MLH3 RNASEH2B TRIM75

Column: Table_2.XLSX-gene_list-BIRC6
Genes (9): CALM2 CCNG2 CDK3 FBXO5 ID2 INO80 MND1 RRM1 TRIP13

Column: Table_2.XLSX-gene_list-BIRC7
Genes (9): CALM3 CCNH CDK4 FBXO6 ID4 INS MNS1 RRM2B UBB

Column: Table_2.XLSX-gene_list-BIRC8
Genes (9): CALR CCNI CDK5 FBXO7 INHBA INSR MOS SIN3A UBE2B

Column: Table_2.XLSX-gene_list-BLCAP
Genes (9): CAMSAP3 CCNI2 CDK5RAP2 FEM1B INO80 KAT2B MOV10L1 SKP2 UBR2

Column: Table_2.XLSX-gene_list-BLM
Genes (9): CASP2 CCNJ CDK5RAP3 FHL1 IQGAP3 KAT5 MRE11 SMARCD3 USP17L2

Column: Table_2.XLSX-gene_list-BMAL1
Genes (9): CASP3 CCNJL CDK6 FOXC1 ITGB1 KCNA5 MSH4 STOX1 WEE2

Column: Table_2.XLSX-gene_list-BMP2
Genes (9): CAV2 CCNO CDK7 FOXN3 JADE1 KIF14 MSH5 SYF2 ZCWPW1

Column: Table_2.XLSX-gene_list-BMP4
Genes (9): CCAR2 CCNP CDKN1A FOXO4 KANK2 KIF20B MSH6 TAF2 ZSCAN21

Column: Table_2.XLSX-gene_list-BMP7
Genes (8): CCDC57 CCNY CDKN1B FZD3 KCNA5 KIF23 MSX1 TAOK1

Column: Table_2.XLSX-gene_list-BOD1
Genes (8): CCDC8 CCSAP CDKN1C FZR1 KHDRBS1 KIF3B MSX2 TAOK2

Column: Table_2.XLSX-gene_list-BOD1L2
Genes (8): CCL2 CD28 CDKN2A GAS1 KIF14 KLHL18 MUS81 TAOK3
